Paper: PMC4487811 (part 1 of 4)
Source: Rummagene, which extracts columns of genes from supplementary tables. Genes are given as human symbols even where the study used another organism, and not in the table's order.

Column: mmc2.xlsx-siMM_enriched_geneLists-Occupancy_pattern_genes_lists_that_are_enriched_with_up_down_regulated_genes
Caption: overlapping but distinct Gene Ontology (GO) terms and KEGG pathways (Figures S4D and S4F; **Table S2**)  Table S2. Occupancy Patterns Correlated with Genes that Are Up- or Downregulated
Genes (332): ADA, ADAMTS15, ADCY7, ADGRG5, AKNA, AKR1A1, ANK2, ANKDD1A, ANKRD13D, ANKRD44, ARHGEF2, ARID3A, ARMH3, ARRB1, ARRDC2, ASAP1, ATP10D, ATP2A2, BIN1, BRI3BP, BTG2, C6orf89, CABLES1, CACNA1C, CALR, CAMK2G, CAMTA1, CBFA2T3, CCDC71, CCND3, CD300A, CD34, CD44, CD79A, CDK6, CEBPE, CELF2, CEP68, CHST11, CIITA, CLEC4E, CLIP2, COL23A1, COPB1, COX4I1, CRACD, CREB3L1, CSF1R, CTNND1, CUEDC1, CUL2, CUX1, CXCR3, CYB561, CYTH1, CYTH4, DAD1, DAP, DAZAP2, DCTN4, DDIT4, DENND3, DGKG, DHRS12, DHTKD1, DISC1, DMWD, DNAJA2, DNAJC5B, DNM2, DPH3, DRC7, DUSP10, DUSP22, DUSP4, DUSP5, DUSP6, DYRK1A, ECE1, EEPD1, EFHD2, EFNB2, EMILIN1, EMILIN2, EPC2, FAM53B, FAM78A, FCHSD2, FMNL1, FMNL3, FNDC3B, FOXN3, FOXP1, GALNT2, GALNT6, GATD3, GNA12, GNA15, GNAI2, GNB5, GNG2, GPR135, GRAMD4, GRB2, GSN, H6PD, HCST, HENMT1, HES1, HHEX, HIP1, HIPK2, HIVEP1, HIVEP3, HK2, HM13, HNRNPF, HOPX, HPCAL1, HS3ST1, HSH2D, ID2, IFNGR1, IGF1R, IGFBP7, IKZF1, IL17RA, INPP4A, INPP5A, IRS2, ITPKB, ITPR1, ITPRIP, JARID2, JMJD6, KAT6B, KCNIP1, KCTD6, KIF5B, KLF7, KLHDC4, LAPTM5, LCP2, LCTL, LHX6, LIN9, LMAN2, LMO2, LPAR1, LYST, MACC1, MACROH2A1, MAP1LC3B2, MBP, MED12L, MGAT4A, MMP28, MOB3A, MPPE1, MRPL36, MTHFD1L, MTSS1, MVK, MXI1, MYB, MYH9, MYO18A, MYO1G, MYO9B, MYOM1, NANS, NCF1, NCK2, NCOR2, NEK4, NEK6, NFATC3, NFE2, NFKBID, NMUR1, NUDT5, OAF, OLFML2A, OLIG1, OXER1, PAG1, PALD1, PARD3, PARL, PCMTD1, PCNX2, PCSK6, PCYT1A, PFKFB3, PHC2, PIGV, PIK3AP1, PIK3C2B, PIK3CD, PITPNC1, PITPNM2, PKIB, PLCG2, PLCH1, PLEC, PLEK, PLEKHA2, PLEKHO1, PLPP3, PLXNC1, PPARD, PPCDC, PPIF, PPM1B, PPM1F, PPP1R27, PPP1R9B, PRAM1, PRKCA, PRMT2IP, PRR5L, PSTPIP1, PTK2, PTK2B, PTPRE, PXN, RAB37, RALGDS, RAP2B, RAPGEF1, RASAL3, RELCH, RESF1, RET, RFX2, RGL4, RGS10, RGS19, RHBDF2, RIN3, RNF130, RNF19B, RNLS, RPS6KA1, RPS9, RUMY1, RUMY2, RUNX1, RUNX3, SAXO6, SCAMP2, SCFD2, SCUBE1, SDE2, SFMBT2, SH2B3, SH3PXD2A, SH3RF3, SIGLEC5, SIGLEC6, SIK3, SIRPB1, SKI, SLA, SLBP, SLC25A10, SLC38A12, SLC39A13, SLC45A4, SLC66A1, SLC9A1, SLCO5A1, SMAGP, SORL1, SPIN1, SPTBN1, ST18, ST3GAL1, ST3GAL4, ST6GAL1, STK10, STK24, STOM, STXBP5, SUFU, SYT15, TAPBPL, TBC1D14, TBC1D16, TBC1D7, TBKBP1, TEC, TFAP2E, TK2, TNFRSF1A, TNFSF10, TNFSF8, TNRC18, TP53I11, TPM4, TRAF1, TRIM8, TRPM2, TSKU, TTC7A, TXNRD2, TYROBP, UBA7, UBASH3B, UBTD1, UCK2, UHRF1, USP20, VSIR, WAPL, WDR26, WT1, XRCC1, ZCCHC14, ZCCHC24, ZDHHC14, ZFAT, ZFP36L1, ZFP36L2, ZMIZ1, ZNF445, ZNF706, ZNF710, ZNRF1, ZNRF3, ZSCAN20, ZSCAN5A

Column: mmc2.xlsx-siMM_enriched_geneLists-Unnamed_3
Caption: overlapping but distinct Gene Ontology (GO) terms and KEGG pathways (Figures S4D and S4F; **Table S2**)  Table S2. Occupancy Patterns Correlated with Genes that Are Up- or Downregulated
Genes (711): ABHD12B, ABHD16B, ABHD2, ABR, ACOT11, ACSF3, ACSL1, ACTN4, ACVR1B, ADAM8, ADAMTS15, ADGRE2, ADORA3, ADRA2A, ADRM1, AFAP1, AGTRAP, AIFM2, AK1, AKAP7, AKIRIN2, ALDH2, ALKBH3, ALOX5, ALS2CL, AMPD3, ANK2, ANKH, ANKRD11, ANXA11, ANXA6, AOAH, AP2A2, APBB2, APTX, ARHGAP1, ARHGAP18, ARHGAP22, ARHGAP25, ARHGAP30, ARHGAP4, ARHGAP45, ARHGEF12, ARHGEF18, ARHGEF3, ARHGEF7, ARID3B, ARID5A, ARMC7, ARSG, ASAP1, ATG13, ATG16L2, ATP13A2, ATP2B4, ATP5PD, AZIN1, BABAM2, BAG3, BAHCC1, BANK1, BANP, BCL3, BPHL, BPI, BRF1, BSDC1, BTD, BTRC, C2orf76, CABIN1, CABLES1, CACNA1C, CAMK2G, CAPG, CAPZB, CARD19, CBFA2T3, CCDC12, CCDC97, CCNY, CD244, CD300A, CD33, CD38, CD44, CD47, CD58, CD82, CD93, CDH3, CDK5RAP3, CDT1, CEACAM4, CELF2, CEP250, CERK, CERS4, CERS6, CFLAR, CHD8, CHD9, CHST12, CHURC1-FNTB, CIDEB, CISH, CKAP2L, CLN8, CMIP, CMTM7, COA1, COMT, CORO1A, CPD, CPNE2, CPXM1, CRACD, CRACR2A, CREB3L2, CSK, CTBP1, CTDP1, CTIF, CTNNBIP1, CTR9, CTSD, CTSG, CUX1, CXXC5, CYB561, CYP2E1, CYRIA, CYRIB, CYTH4, CYTL1, DAGLA, DAP, DARS1, DCAF12, DCLRE1C, DCPS, DDIT4, DEAF1, DEDD2, DENND4B, DGKG, DHTKD1, DHX15, DLEU7, DLK1, DNAAF9, DNAH14, DNM2, DOCK4, DOK2, DPYSL2, DRC8, DSTN, DUSP1, DUSP3, DUSP4, DYM, DYRK2, EGLN2, EIF4ENIF1, EIF4H, ELF4, ELK3, ELL, ELN, EMID1, EMILIN2, EMP1, ENO1, EPHA1, ERG, ESYT2, ETHE1, ETV6, EVL, EXOSC4, EYA3, FAM53B, FBXL4, FBXW9, FCGR2A, FCN1, FERMT3, FGGY, FLI1, FNBP1, FNTB, FOS, FOSL2, FOXK2, FOXP4, FURIN, FXN, GALNT3, GET1, GINS3, GLIPR2, GMEB2, GNG2, GPHN, GPR107, GPR132, GPR160, GPRC5C, GPT2, GRB2, GRK5, GRK6, GSR, GTF2IRD1, HELQ, HERC1, HEXA, HIVEP1, HIVEP3, HK2, HNRNPM, HNRNPUL1, HPCAL1, HRH2, HS6ST1, HSF2BP, HSP90AA1, HVCN1, ICAM1, ICAM3, ICOSLG, IDE, IER2, IFNAR2, IKBKE, IL10RA, IL17RA, IL17RE, IL1B, IL6R, INPP5B, INPP5F, INTS4, IPCEF1, IQSEC1, IRAK2, IRF8, ITFG1, ITGA2B, ITGA4, ITGA6, ITGB2, ITPK1, ITPKB, ITPR2, JCAD, JDP2, JUP, KANK2, KCNAB2, KCNG2, KCNQ5, KIAA0930, KLC1, KLHDC4, KLLN, KRI1, KRTCAP2, LAIR1, LAMC3, LAMTOR1, LAPTM5, LASP1, LAT2, LCP1, LCP2, LDHA, LGALS12, LGALSL, LGSN, LHPP, LIMD1, LIMD2, LMNA, LMTK2, LNX1, LPAR1, LPGAT1, LRCH1, LRP5, LRRC1, LRRC8B, LRTOMT, LSM14B, LSM4, LTA4H, LTB4R, LUZP1, LYG2, LYL1, LYN, LYRM4, LYST, MAD1L1, MADD, MAFG, MAGEF1, MALSU1, MANBAL, MAP1LC3B2, MAP1S, MAP3K3, MAP3K8, MAPKAPK3, MAX, MBNL2, MBP, MCAT, MCM8, MDFI, ME3, MED15, MEF2A, MEGF6, MERTK, MEX3B, MFNG, MGLL, MGMT, MICAL1, MKLN1, MNAT1, MOB2, MOB3A, MRC2, MRPS18C, MRPS9, MS4A3, MSI2, MSL2, MSRA, MTURN, MYH9, MYL12A, MYO7A, MYO9B, NADSYN1, NBEAL2, NCF1, NCOR2, NDRG1, NDUFV1, NECTIN2, NEDD9, NEGR1, NEIL1, NEK1, NEK6, NEK7, NEK8, NFE2L1, NHERF1, NHSL2, NIBAN2, NINJ1, NINJ2, NLN, NOM1, NOTCH1, NOTCH2, NR1D1, NR1H3, NRXN2, NTSR1, NUDCD1, NUP210, OLIG1, OXNAD1, P2RY2, PACSIN2, PAG1, PAK1, PALD1, PALLD, PAPOLG, PARD3, PARP8, PAX8, PCNT, PCSK6, PDCL3, PDE4D, PDP2, PDXK, PHAF1, PHF19, PHF21A, PHLPP1, PI4KA, PICALM, PIGP, PIK3CG, PILRA, PIP4K2A, PISD, PITPNM2, PLCB1, PLCG2, PLEC, PLEKHA2, PLEKHB2, PLEKHG3, PLXNC1, PNP, PNPLA7, POC1A, POLA2, POLE, POLR2E, PPIF, PPM1L, PPM1M, PPP1CA, PPP6R3, PRAM1, PREX1, PRIMPOL, PRKAR1B, PRKD2, PRMT2IP, PRMT7, PRR5, PRRC2B, PSAP, PSD3, PSD4, PSMA6, PTCH1, PTEN, PTGS1, PTK2, PTK2B, PTPN1, PTPN6, PTPRC, PTTG1IP, RAB10, RAB11FIP4, RAB31, RAB37, RAB4A, RAB6B, RAB7A, RALGAPA2, RALGPS1, RANBP9, RAP1GAP2, RAPGEF1, RARA, RASA3, RASGRF1, RASL11B, RASSF2, RASSF4, RASSF5, RBM38, RBMS2, RBPJ, RCC2, RELT, RESF1, RET, RFX1, RFX8, RGCC, RGS10, RGS12, RGS14, RGS9, RHOB, RHOF, RHOU, RILPL1, RIN3, RIPOR1, RNASE2, RNASE3, RNF130, RNF149, RNF166, RNF216, RNF24, RNF38, RNGTT, RPIA, RPL38, RPN1, RPS3A, RPS6KA2, RPS6KC1, RPTOR, RRAGD, RSU1, RUNX1, RUNX3, RXRA, S100B, SAMHD1, SAP30BP, SCAI, SCPEP1, SDR39U1, SEC14L1, SEC22B, SELENOH, SELENON, SEMA4D, SEMA7A, SFXN3, SFXN5, SGMS1, SH3BP1, SH3BP2, SH3BP5, SH3BP5L, SH3KBP1, SH3PXD2A, SH3RF1, SH3RF3, SH3TC1, SHANK3, SIK1, SIPA1, SIPA1L3, SIRPA, SIRT7, SKI, SLA, SLC12A7, SLC17A9, SLC25A13, SLC25A28, SLC25A45, SLC2A3, SLC31A2, SLC35B1, SLC38A10, SLC39A11, SLC43A1, SLC43A3, SLC45A3, SLC45A4, SLC48A1, SLC51A, SLC6A6, SLC6A9, SLC7A1, SLCO2A1, SMAD2, SMAD6, SMAD7, SMG9, SMPD3, SMURF2, SNAI1, SNX20, SORL1, SPATC1, SPI1, SPINT2, SPN, SPTBN1, SRD5A3, SRXN1, SSBP3, SSBP4, SSH1, SSX2IP, ST14, ST3GAL1, ST3GAL3, ST8SIA4, STAT3, STK10, STK32B, STK38L, STK40, STN1, SUN1, SUN2, SUPT16H, SUSD6, SVIL, SYCE2, SYNJ2, SYTL1, SYTL2, TACC1, TADA3, TARP, TBC1D10A, TBC1D10C, TBC1D14, TBC1D16, TBC1D20, TBC1D22B, TBC1D2B, TBL2, TBPL1, TBXAS1, TCF7L2, TCIRG1, TCTA, TENT4A, TESC, TET3, TEX264, TFEB, TFIP11, THEMIS2, TIGD5, TIMP2, TIPARP, TIPE2, TM6SF1, TMED10, TMEM131, TMEM273, TMEM53, TMEM63A, TMEM94, TMIGD2, TNFAIP8L2-SCNM1, TNFRSF10A, TNFRSF1B, TNFSF10, TNIP2, TNRC18, TOB1, TOP1, TPD52L2, TPM3, TRABD, TRAF3IP3, TRAPPC9, TREM1, TRIB1, TRIP4, TRMO, TRMT6, TRNP1, TSEN54, TSNARE1, TSNAX, TSPAN14, TTC7A, TTI1, TTYH3, TUBGCP2, UBAC2, UBASH3B, UBE2L6, UBE2V1, UBE4B, UBR4, UBXN11, UCK2, ULK4, USP15, USP3, USP36, UST, VASH1, VASP, VCL, VDAC3, VPS13D, VPS18, VPS35, VPS8, VSIR, VTA1, VWA8, WBP1L, WDR1, WSB1, WT1, XXYLT1, ZBTB16, ZCCHC14, ZCCHC24, ZDHHC18, ZDHHC23, ZFAT, ZFHX3, ZFP36L2, ZFP64, ZFYVE28, ZMAT3, ZMIZ1, ZNF280D, ZNF397, ZNF408, ZNF618, ZNF696, ZNF718, ZNRF1, ZNRF2, ZSWIM4, ZSWIM6

Column: mmc2.xlsx-siMM_enriched_geneLists-Unnamed_5
Caption: overlapping but distinct Gene Ontology (GO) terms and KEGG pathways (Figures S4D and S4F; **Table S2**)  Table S2. Occupancy Patterns Correlated with Genes that Are Up- or Downregulated
Genes (150): ACSF2, ADCY7, ADRB2, AGAP2, AKAP13, ANKRD11, ANO10, APOBEC3C, ARHGAP12, ARHGEF7, ARRDC2, ARSG, AVIL, BATF, BID, CAMSAP1, CAMTA1, CAPZA2, CBX4, CCDC13, CCND1, CCND3, CCNJL, CD3E, CHAF1A, CNPY3, CPT1A, CRELD2, CTBP1, CYTH4, DBN1, DBNL, DCPS, DIPK1B, DISC1, DNM2, DRC7, DTX2, DYRK3, EFNB1, EHD1, F12, FERMT3, FOXN3, GAS6, GAS7, GPR137B, GPRC5C, GRAMD4, GRK2, HCK, HK1, ICA1, IER2, IL10RA, IQSEC1, ITGA3, ITGAM, ITM2C, KDM4B, KIF26B, KIT, LGMN, LMTK2, MAP2K2, MAP2K5, MAP3K14, MAP3K8, MARCKSL1, ME1, MFSD2A, MIGA2, MRPL34, MYO1F, NAIF1, NCOR2, NECTIN2, NEK6, NFATC2, NFYC, NKG7, NPLOC4, ORAI1, OXER1, PALD1, PARVG, PDLIM2, PFKFB4, PGF, PHB1, PHF19, PLA2G15, PLAC8, PLCG1, PLXND1, PPARD, PRDM11, PRKACB, PRR5, PSAP, PSD3, PTCH2, PXK, PXN, RAD51B, RAD52, RALB, RASSF2, RFT1, RHEX, RIN3, RIPOR1, RNF144A, RPLP1, RPS6KA2, SDC1, SEMA4A, SEMA4D, SH3BP5L, SHANK3, SLC16A6, SLC20A1, SLC29A3, SMAD3, SMG5, SNX30, SORL1, SPNS2, SSBP3, SYK, SYNJ2, TAF2, TBC1D1, THEMIS2, TPST2, TRAF1, TRIM8, TSPAN9, TUBA1C, TWF2, TXN2, UCP3, ULK2, USP34, VTI1A, WDTC1, ZBTB47, ZBTB48, ZMAT3, ZXDA

Column: mmc2.xlsx-siMM_enriched_geneLists-Unnamed_7
Caption: overlapping but distinct Gene Ontology (GO) terms and KEGG pathways (Figures S4D and S4F; **Table S2**)  Table S2. Occupancy Patterns Correlated with Genes that Are Up- or Downregulated
Genes (223): AAK1, ABCC1, ABI1, ABTB1, ADAM11, ADAP1, ADRB1, AKAP13, AKNA, AKTIP, ANAPC13, ANKH, ANKRD11, ANKS1A, ANLN, ANPEP, AOPEP, API5, ARC, ASXL2, ATP11A, ATP5MK, BRPF3, C16orf95, C18orf32, C2orf42, CASTOR1, CD47, CDC42EP3, CEBPA, CEP63, CERS4, CFLAR, CHIC2, CHKA, CLDN12, CNIH3, COMT, CORO1C, COXFA4, CTNNBL1, CUEDC1, CYP2E1, CYTH1, CYTH4, D2HGDH, DAGLB, DBN1, DENND3, DGKZ, DLG5, DLST, DNAJB6, DSTYK, DUSP1, DUSP2, ECT2, EHD1, EIF5, ELF4, ELN, EPDR1, ERBIN, ESRP2, FAF2, FBXO32, FCHSD2, FGFR1, FOSL2, FRA10AC1, FRMD4A, FYB1, GABPB1, GALNT7, GNA15, GOSR2, GRK5, GSR, GTF2A2, HHEX, HSPB1, ICE2, IER5, IGF2BP3, IKZF1, IL1B, IQGAP2, IRF2BPL, IRF5, ITGB1BP1, ITPKB, JADE2, JMJD6, KCNAB2, KCNIP1, LDB1, LIMK1, LIMS1, LNPEP, LPIN1, LUZP1, LY6E, MALSU1, MAP3K8, MAP7D1, MC1R, MCMBP, MEF2D, METRNL, METTL23, MGAT4B, MICAL2, MRPL53, MRPL58, MRPS18A, MRPS23, MSI2, MTMR4, MYCBP2, MYO1F, NADK, NDUFS5, NLRP3, NPHP4, NUDT1, NUF2, ODR4, OSBPL8, OSM, PANX1, PARL, PCM1, PDCD11, PECAM1, PHF8, PIEZO1, PLA2G6, PLEC, PLEKHF1, PPFIA1, PPM1A, PPM1H, PREP, PRKAG1, PRMT3, PRR5L, PTPN22, PTPRJ, QTGAL, RAB3GAP1, RAC2, RAD9B, RALB, RALBP1, RANBP9, RAP1B, RASA3, RBM33, RETN, RGS5, RILPL2, RNF139, RPL10A, RPTOR, RUNX1, SBF1, SEC23B, SEMA4D, SF3A3, SFMBT2, SFT2D1, SH2B3, SH3RF3, SIRPG, SLC1A4, SLC25A43, SLC27A1, SLC27A5, SLC39A11, SLC67A1, SLC9A8, SMAD3, SNU13, SOCS3, SPAG8, SPAG9, STAT1, STING1, STOML1, SYNGR1, TBCD, TEX264, THUMPD3, TMBIM4, TMEM163, TMEM92, TNFRSF14, TOP2B, TPR, TRIB1, TRIM8, TRPM6, TSG101, TTC38, UGT3A2, VAC14, VAPA, VAV1, VPS29, WBP1L, WEE1, WWOX, XXYLT1, XYLT1, ZAP70, ZBED5, ZBTB45, ZC3H4, ZNF22, ZNF57, ZNF784, ZNRF1, ZSWIM4

Column: mmc2.xlsx-siMM_enriched_geneLists-Unnamed_10
Caption: overlapping but distinct Gene Ontology (GO) terms and KEGG pathways (Figures S4D and S4F; **Table S2**)  Table S2. Occupancy Patterns Correlated with Genes that Are Up- or Downregulated
Genes (147): ABCB9, ADGRB1, AIF1L, ANKDD1A, AP3S2, APLP2, ARF3, ARHGAP10, ARHGEF17, ASB8, ATP2A3, AZIN1, BBS2, BCDIN3D, BCKDHA, BIN1, CAMK2G, CCDC88C, CCL5, CD300C, CEBPA, CENPT, CEP57L1, CHPF2, CMAS, COPG1, CTDSP2, CTDSPL, CYB561, CYRIB, DAGLA, DNM1, DNMT3A, ELN, ERICH1, FGR, FNDC3B, FOXN3, GAS2L1, GAS7, GFOD1, GNA13, GRK3, HNRNPAB, IFFO2, IFITM2, IFNAR2, IKZF1, INSIG1, KDR, KLF7, KY, LCP2, LPCAT1, LPCAT3, LRFN4, LTC4S, LYN, MAP3K8, MCEMP1, MEF2A, MIA, MMP25, MYCBP2, MYO7A, NADK2, NBN, NCF2, NCK2, NCKAP5L, NCOA3, NCOR2, NEK6, NFATC1, NFATC2, NHERF1, NIBAN2, NOS2, NOTCH2, NR4A1, NUTF2, OGG1, OPRL1, P2RY11, PC, PCSK6, PDIA5, PDXDC1, PLAUR, PPAN-P2RY11, PPP2R5A, PPP6R1, PREX1, PSTPIP1, PTAFR, PTK2, RAB11FIP4, RAB4B, RAP1GAP2, RBM38, RELT, RFC2, RFESD, RFTN1, RGS12, RGS19, RMI2, RNF125, RPS6KA2, S100P, SESN1, SETD7, SGTA, SIKE1, SIRT1, SKI, SLC35E1, SLC39A3, SLC3A2, SLCO4C1, SNX3, SPNS3, SPOP, SPRED2, SSX2IP, STARD10, STING1, STK11IP, STK32C, SUB1, SWI5, TASP1, TBC1D1, TBC1D22A, TBL2, TSPAN14, TTYH2, UBA6, UNG, VASH1, VIM, WDR1, ZBTB43, ZDHHC14, ZNF584, ZNF609, ZYX

Column: mmc2.xlsx-siMM_enriched_geneLists-Unnamed_13
Caption: overlapping but distinct Gene Ontology (GO) terms and KEGG pathways (Figures S4D and S4F; **Table S2**)  Table S2. Occupancy Patterns Correlated with Genes that Are Up- or Downregulated
Genes (76): ABHD2, ABHD4, ABLIM1, AFMID, AHDC1, AOAH, ARAP1, ARHGAP22, BCL6, BHLHE40, C1RL, CACNA2D4, CCDC57, CCNI, CD300C, CD55, CD72, CRACD, CSRNP1, DAGLB, DUSP10, EIF4A2, ETV6, EVL, FAM78A, FNDC3B, GSN, GSTA4, HIVEP3, ICOSLG, IRAK2, LMO1, MARK2, MDP1, MED4, MEMO1, MICAL1, MLEC, MYOM2, NCKIPSD, NEDD8-MDP1, NUDT14, PHB1, PIK3AP1, PKIB, RAB12, RAB44, RAD52, RASGRP2, RGS12, RGS2, RGS9, RIN3, RNF168, RNF216, SH3TC2, SLC12A7, SLC38A1, SPINK2, STRAP, TM2D3, TMSB10, TNK2, TOB1, TREML2, TRPM2, UBXN11, UNC13D, VPS8, WDR70, XXYLT1, YAE1, YBEY, ZMIZ1, ZNF497, ZNF787

Column: mmc2.xlsx-siMM_enriched_geneLists-Unnamed_16
Caption: overlapping but distinct Gene Ontology (GO) terms and KEGG pathways (Figures S4D and S4F; **Table S2**)  Table S2. Occupancy Patterns Correlated with Genes that Are Up- or Downregulated
Genes (81): ADAMTS3, AKNA, AOAH, ARHGAP22, ARHGEF1, ARHGEF18, AZIN1, BAHCC1, CALM1, CAMTA1, CC2D1B, CCDC15, CDK13, CEP192, CEP57, CYP20A1, DENND3, DUSP6, EFEMP2, ESCO1, EVL, FAM76B, FKBP4, FXR1, HECTD1, HES1, HYLS1, IQSEC1, IRF2BP2, IRF8, IRX5, ITGB1, KLLN, LCTL, LIPT1, LMBR1, LRP5, LRRC34, LRRC43, LY6E, MGAT1, MGAT2, MIA2, MMP17, NINJ2, NOL4L, NRP1, NUCB2, PDCD6, PDE4A, PHTF2, PIP4K2A, POLR3B, PRSS57, PTEN, RASSF1, RBFA, RCSD1, RNASE2, RNF44, RNFT1, RPL36AL, RPL39L, S100P, SEH1L, SEMA4D, SH2B3, SLC17A5, TADA1, TENT4A, TFAM, THOC1, TLE3, TMEM60, TNFRSF1A, TUBA1B, UNCX, ZBTB7B, ZFP36L2, ZMYND10, ZNF395

Column: mmc2.xlsx-siMM_enriched_geneLists-Unnamed_19
Caption: overlapping but distinct Gene Ontology (GO) terms and KEGG pathways (Figures S4D and S4F; **Table S2**)  Table S2. Occupancy Patterns Correlated with Genes that Are Up- or Downregulated
Genes (193): ABTB2, ACOT11, ACSL1, ADCK5, ADRB1, AGAP2, ALDH3B1, ANKS1A, APOLD1, ARAP1, ARHGEF10, ARHGEF17, ARHGEF3, ARHGEF7, ARID5A, ASCC3, ATP8B2, AZIN1, B3GNT5, BCL9L, BCOR, BHLHE40, BRPF1, C17orf67, CABIN1, CAP1, CBX4, CCDC6, CDK11B, CEP135, CHCHD1, CIB1, CKAP2, CLIC4, CLIP2, CLOCK, COL23A1, COL9A2, CPT1A, CSNK1G2, CTNNBIP1, CUEDC1, CYBB, DCP1B, DGKG, DHRS4, DHRS4L2, DLK1, DYNLT2B, ESYT1, ETFRF1, FAM111A, FAM53B, FCGRT, FCHO1, FGR, FLNA, FOSL2, FOXK1, GAN, GARNL3, GAS2L1, GGT1, GRAMD4, GRK5, GSK3B, HDAC5, HDAC7, HMGXB3, HS6ST1, HSPA4L, HVCN1, ITGA9, JMJD1C, KAT6B, KIT, KLF16, KLHL24, LATS2, LBR, LIMD1, LPP, LRPAP1, LRRC45, LRRC8C, LSM3, LSP1, LZTS2, MAPK1, MAT2A, MLC1, MRC2, MYH9, MYLIP, MYORG, NCOR2, NFE2L2, NFU1, NOTCH2, NUP210, OPRL1, OSM, PACS2, PAG1, PCNX1, PDZD8, PHC2, PIGK, PIK3AP1, PLAC8, PLD1, PLEC, PLXNB2, PLXND1, POLE, PPP1R12A, PRELID3A, PRKAG1, PSTPIP1, PTGDR2, PTH2R, PTMA, PTP4A2, PYROXD1, QTRT1, RAB12, RAC3, RASA1, RBFA, RBM19, RBPJ, REEP4, RIN1, RNF141, RNF213, RNF4, RNF44, RPH3AL, RPTOR, RUNX3, SAMD10, SBNO2, SECISBP2, SEMA4D, SFT2D3, SH2B3, SH3BP1, SH3BP5L, SHISA5, SIGIRR, SIGLEC8, SIPA1L3, SIRT5, SLC16A7, SLC29A1, SLC29A3, SLC35E2B, SLC6A6, SLCO2A1, SMAD3, SPAG4, SPON2, SRD5A3, ST3GAL1, TEX2, TIGAR, TMEM41B, TNRC18, TPGS1, TRAF3, TRAPPC8, TSPAN15, TUBGCP2, UBA6, UBE2E1, UBQLN1, VAMP1, VEGFA, VIM, VWA1, WNT3, XXYLT1, ZBTB16, ZBTB7B, ZCCHC24, ZDHHC24, ZNF438, ZNF516, ZNF609, ZNF692, ZNF696, ZNF79, ZNF799

Column: mmc2.xlsx-siMM_enriched_geneLists-Unnamed_22
Caption: overlapping but distinct Gene Ontology (GO) terms and KEGG pathways (Figures S4D and S4F; **Table S2**)  Table S2. Occupancy Patterns Correlated with Genes that Are Up- or Downregulated
Genes (135): ABHD4, ABRAXAS1, ADAMTS7, ALDH3B1, ARHGAP22, ARHGEF18, ARL6IP1, ATF7IP, B4GALT1, BCAS3, BHLHE40, BST2, CAPN11, CCDC47, CD63, CDKL1, CENPT, CES2, CFLAR, CHD4, CIAO2B, CLDND2, COL23A1, CORO6, CPT1A, CROCC, CSPP1, CYTH4, DDIAS, DDIT3, DDX31, DDX42, DPY19L1, ELAVL1, ELF2, ELK3, ELL3, ETFB, FAM180B, FHL3, FOSL2, FOXK2, GLI4, GNAI2, GNG5, GPR132, GPRC5C, GRK2, HAUS8, HNRNPF, HOPX, HPCAL1, IDE, IMPA2, ITPR1, KCNIP1, KCNIP2, KLHL22, LAPTM5, LFNG, LUZP1, MBD6, MBLAC2, MPI, MRC2, MTERF2, MYO9B, N4BP2, NCOR2, P3H3, PACC1, PARP10, PARVG, PATZ1, PDGFC, PLEC, POLR2J2, POLR3G, PPARD, PPP3CA, PRCP, PRDX1, PSD3, PTK2B, PYCR3, RAB31, RAC1, RAP1GDS1, RASA3, RASGRP2, RBM38, RBM6, RHEB, RHOF, RIN3, ROCK1, RPLP2, RRAGA, RUNX1, S100A4, SCD, SERF2, SERTAD1, SETD5, SH3BP2, SHISA5, SLC25A45, SLC9A1, SMAD3, SMARCD2, SNX30, SRGN, SYNJ2, TAX1BP1, TBC1D16, TBCC, TBX1, TMC6, TMC8, TMCC2, TMED5, TMEM50A, TNK2, TRAPPC3, TTL, TYW3, UBA7, UBE2R2, WDR41, WIPI1, ZMAT3, ZMIZ1, ZNF292, ZNF341, ZNF8

Column: mmc2.xlsx-siMM_enriched_geneLists-Unnamed_25
Caption: overlapping but distinct Gene Ontology (GO) terms and KEGG pathways (Figures S4D and S4F; **Table S2**)  Table S2. Occupancy Patterns Correlated with Genes that Are Up- or Downregulated
Genes (131): ABT1, ACADSB, ADRA2A, ADRB2, AMN1, ANXA4, ARHGAP24, ARHGEF3, ASAP1, ATP9B, BAALC, BCL2, BCL2L1, C11orf24, C1QTNF4, CAMTA1, CCDC57, CD58, CD69, CDC42EP3, CELF2, CHST11, COL14A1, CSK, CUX2, CXCL2, DAGLB, DLK1, DNAH14, DUSP22, EBLN2, EGFL7, ELK3, ELMO1, EPS15, ERG, ERLIN2, ETV6, FAM107B, FAM194C, FDX1, FHIT, FMNL3, FOXN3, FPGT-TNNI3K, GCNT1, GFOD1, GGTA1, GNA15, GRK2, H3-3A, HELZ, HES1, HIPK2, IL1RAP, INTS8, IPCEF1, ITPR1, KCNIP1, KDR, KLF2, KLF9, LCP2, LGALSL, LIMS1, LMBR1, LRRC20, LRRC8D, LYN, MAP1LC3B2, MAP3K1, MAP3K3, MAP3K5, MEF2C, MTSS1, NAB1, NABP1, NCF4, NEDD4, NFXL1, PAFAH2, PHF20L1, PIM1, PLCB1, PLD1, PMAIP1, PPP3CA, PRAG1, PRRC2B, PSCA, PTPRE, RAB24, RAB8A, RALGAPA2, RGS9, RNF220, RPL39L, RRP12, RUNX1, SEC14L1, SETX, SGK1, SIGLEC6, SLC18A2, SLC22A16, SLC25A24, SORL1, SPEF2, SPTBN1, SRD5A3, ST18, STK10, SUGCT, TAGAP, TGFBR2, TK2, TMC6, TMTC2, TMTC4, TP53BP2, TRAPPC9, TRIB1, TSPAN5, UBAC2, UBASH3B, UGCG, VAV1, VAV3, YES1, ZMIZ1, ZNF267

Column: mmc2.xlsx-siMM_enriched_geneLists-Unnamed_28
Caption: overlapping but distinct Gene Ontology (GO) terms and KEGG pathways (Figures S4D and S4F; **Table S2**)  Table S2. Occupancy Patterns Correlated with Genes that Are Up- or Downregulated
Genes (54): ARAP2, ARHGAP12, AURKC, BMPR1A, BTG3, BTRC, CAVIN2, CDK6, CELF2, CLASP1, CLEC5A, COMMD1, COMMD8, DNAH14, DOK4, EAPP, FAR2, FBXO28, FBXO38, FHIP2A, GIN1, GNAI1, GNAQ, GRSF1, IFNGR1, ITGA4, KIF13B, KLHL33, LRRC8C, LY75-CD302, LYST, MED12L, MRPL15, MTSS1, NEGR1, NME7, NUP133, ORC3, P2RY14, RAB27A, RAD51B, RPTOR, SDCCAG8, SFXN2, SLC1A3, SLC2A3, SNTB1, ST6GAL1, SURF6, TAOK3, TBC1D4, TUBB6, WDR74, XXYLT1

Column: mmc2.xlsx-siMM_enriched_geneLists-Unnamed_31
Caption: overlapping but distinct Gene Ontology (GO) terms and KEGG pathways (Figures S4D and S4F; **Table S2**)  Table S2. Occupancy Patterns Correlated with Genes that Are Up- or Downregulated
Genes (33): ANGPT1, ARAP2, ARMH1, CDK6, CMSS1, CROCC, ERG, ERV3-1, EXOC4, FDX1, FILIP1L, GRAP, GUCY1A1, KIAA2013, KIF2C, LPP, MBP, MFSD1, MYC, NEGR1, PARP16, PBK, PNRC1, RFC4, RUNX1, RUNX1T1, SDE2, SIRT4, SNX25, TBC1D1, TET1, VIM, VSIR

Column: mmc2.xlsx-siMM_enriched_geneLists-Unnamed_34
Caption: overlapping but distinct Gene Ontology (GO) terms and KEGG pathways (Figures S4D and S4F; **Table S2**)  Table S2. Occupancy Patterns Correlated with Genes that Are Up- or Downregulated
Genes (493): ABCB1, ABCC1, ABCC4, ABCD3, ABHD11, ABI1, ACACA, ACP3, ACSL1, ADA2, ADAM12, AEBP2, AFF1, AFG1L, AFMID, AGTPBP1, AKAP13, AKIRIN2, ALOX5, AMD1, AMPD3, ANK2, ANKRD33B, ANKS1A, AOAH, ARAP1, ARHGAP10, ARHGAP15, ARHGAP18, ARHGEF10, ARHGEF18, ARHGEF4, ARID1B, ARID2, ARPP19, ARRB1, ASAP1, ASPHD2, ATAD1, ATE1, ATP1B1, ATP9B, ATPSCKMT, AUNIP, BAALC, BABAM2, BATF, BAZ2B, BBS4, BCAS3, BCL11A, BCR, BIN2, BTBD19, C17orf67, CACNA2D4, CACNB4, CALM1, CAP1, CASS4, CBLL1, CCDC69, CCM2, CCNJL, CCR1, CD200, CD33, CD38, CD44, CDC14A, CELF2, CEP128, CEP192, CEP41, CFLAR, CHST11, CHSY1, CITED2, CLDN10, CLEC4D, CLN6, CMIP, CMTM4, COG8, COL23A1, COMMD1, COMMD8, CP, CPNE2, CRACD, CRBN, CREB3L2, CSK, CTNNB1, CTPS1, CTR9, CUX2, CXCL8, CYBB, DAAM1, DDIT4, DEF6, DENND3, DEPDC1B, DEPTOR, DGKG, DGKZ, DGUOK, DHRS7, DNAJB6, DNAJC5B, DPYSL2, DRAM1, DUSP10, DUSP3, DUSP5, DUSP6, EDEM1, EHD4, ELF2, ELK3, ELMO1, ENTPD7, EPCAM, EPHA1, EPS15, ERC1, EXOSC10, F11R, FAM107B, FAM117A, FAM76B, FCGR1A, FCGRT, FHIT, FKBP9, FLI1, FLVCR2, FMC1-LUC7L2, FOSL2, FOXP1, FRMD8, FTH1, FTSJ3, GAB1, GARNL3, GATD3, GGT5, GGTA1, GHRL, GINS4, GLRX, GMFG, GNA12, GNPTAB, GOLIM4, GOLPH3, GPR141, GPR160, GRAMD4, GSN, GSS, GYPC, H2BC18, HEXB, HIPK2, HIVEP3, HMGCS1, HMGN3, HNRNPF, HPS3, HPSE, HRH2, HVCN1, IDI1, IER5, IFIT3, IFNGR1, IKZF1, IL16, IMPA2, INO80C, INPP5A, INPP5D, INPP5F, IQGAP1, IQGAP2, IQSEC1, IRAK2, IRS2, ISY1-RAB43, ITGA5, KANK4, KATNIP, KCNG2, KCTD12, KDR, KIAA0232, KIF21B, KIF26B, KIF3C, KLF3, KLHL21, KLHL22, KLHL23, KLHL6, KPNA2, LAPTM5, LARS2, LAX1, LBR, LCMT1, LCOR, LDLRAD3, LEF1, LIMS1, LONP2, LPCAT1, LPO, LRCH4, LRP8, LSM3, LUC7L2, LY9, MACF1, MAGEF1, MAN2A2, MAP2K1, MAVS, MCTP2, MED10, MED12L, MED8, MEGF9, MGLL, MICU1, MLLT10, MLXIP, MMRN1, MOB1A, MPHOSPH6, MRPS15, MRTFA, MSN, MX2, MXD3, MYO18A, MYO1B, NAA38, NABP1, NAPB, NAPG, NCF2, NDUFA12, NDUFB9, NEK6, NEURL1B, NFKB1, NFKBIA, NFRKB, NFYC, NIBAN1, NIP7, NLRC5, NLRP3, NOTCH2, NRGN, NSFL1C, NT5C2, NUB1, NUDCD1, NUDT16, NUDT5, OGDH, OLFM4, OSBPL3, OTULINL, PAG1, PAK1, PARD3, PARP10, PARVB, PCM1, PCNX1, PCNX2, PCTP, PDCL, PDE4B, PDE8B, PET117, PEX39, PHF20, PHF20L1, PICALM, PIK3AP1, PIK3R1, PIP4K2A, PLAU, PLCB1, PLCG2, PLEC, PLEKHM1, PMVK, POLR2J3, POMGNT2, PPM1L, PPP2R5C, PRDM10, PRDM11, PRDM8, PRKAA1, PRKAG2, PRKCA, PRKCH, PRKCQ, PRMT2, PRMT7, PRR5L, PSD3, PSMA1, PSMA6, PSMB7, PSTPIP1, PTGS2, PTK2, PTPN14, PTPN23, PTPRG, PXK, PXN, RAB11A, RAB11FIP1, RAB1A, RAB27A, RAB27B, RAB33B, RAB35, RAB43, RANBP10, RARA, RASSF5, RBM38, RCBTB2, RCSD1, RFX2, RFX8, RGS12, RGS9, RHBDD2, RHEX, RHOG, RHOH, RIN3, RIOK3, RNF125, RNF157, RNF19B, RNF213, RNF220, RPF2, RPL37, RPL37A, RPN1, RPS14, RPS6KA2, RPS6KL1, RPTOR, RPUSD3, RSBN1L, RSL24D1, RSRC1, RUNX2, RUNX3, S100A11, SAMSN1, SASH3, SCARB2, SCFD2, SCYL1, SESN3, SFMBT2, SFT2D1, SGTA, SH3PXD2A, SHISAL2A, SIGLEC12, SIGLEC9, SIPA1L2, SIRPB2, SKAP2, SLA2, SLAIN1, SLC16A14, SLC16A5, SLC22A16, SLC25A1, SLC2A5, SLC35F2, SLC39A10, SLC4A5, SLCO5A1, SMAD3, SMG6, SMIM29, SMURF2, SND1, SNTB1, SOCS3, SP100, SPNS3, SPRED2, SPRY1, SRSF5, SRSF6, SSH2, ST3GAL1, ST6GALNAC3, STARD3NL, STIM1, STING1, STK24, STX3, STYK1, SUGCT, SUPT4H1, SVIL, SYK, SYPL1, TASOR, TATDN1, TBC1D5, TBCD, TBL1XR1, TFDP2, TGM5, THUMPD3, TIFAB, TM7SF3, TMEM123, TMEM127, TMEM135, TMSB10, TNFRSF21, TNRC6B, TOB1, TOR1AIP1, TPD52L2, TRAK1, TRIM14, TRIM71, TRIM8, TRIO, TRMT11, TRPS1, TTC7A, TWSG1, UBASH3B, UBE2E1, UBE2S, USP3, USP35, USP36, USP4, USP6NL, UST, VEGFA, VPS13D, VPS53, WDR70, WIF1, WWOX, XBP1, XPNPEP1, XPO4, XYLT1, YEATS2, YIF1B, YWHAG, ZC3H3, ZDHHC14, ZFP36L1, ZFR, ZMIZ1, ZNF33A, ZNF516, ZNF618, ZNF644, ZNF695, ZNF792, ZNF827, ZNF862, ZNFX1, ZYX

Column: mmc2.xlsx-siMM_enriched_geneLists-Unnamed_37
Caption: overlapping but distinct Gene Ontology (GO) terms and KEGG pathways (Figures S4D and S4F; **Table S2**)  Table S2. Occupancy Patterns Correlated with Genes that Are Up- or Downregulated
Genes (330): AADAT, AATF, ABTB2, ACCS, ACTG1, ACTN4, ADAMTSL4, AFF1, AK2, AKAP11, ALS2, AMIGO1, AMPD3, ANKRD33B, ANTXR2, AP4E1, APLP2, APPL2, ARC, ARHGAP1, ARHGEF3, ARK2C, ARMH1, ARRDC1, ARVCF, ASIC1, ASPHD2, ASTN2, ATP2A3, ATRAID, BHLHE40, BUD31, BZW1, C16orf95, C1orf74, C3, C3orf18, C7orf25, CALM2, CAP1, CAVIN2, CBFA2T3, CCDC121, CCDC91, CCDC9B, CCM2, CCNI, CCNL1, CCNY, CD180, CD44, CD83, CDC14A, CDC42EP3, CDK11B, CDKL1, CEP85, CEP85L, CERS2, CITED4, CLDN10, CLEC12A, CLMB, CLOCK, CMIP, COPG1, CORO1A, COTL1, COX7A2L, CRELD2, CREM, CTBP2, CTIF, CTNNBIP1, CUL1, CUX2, CYRIA, CYRIB, DAP, DCP1A, DENND3, DIP2A, DIS3L2, DLL1, DNAJA2, DNMT3A, DRC8, DUSP5, EED, EIPR1, ELMO1, ENDOD1, ERCC1, ERG, EXD3, EXOC6, EZH1, FAM219A, FAM53B, FBXO38, FGGY, FHOD1, FLNB, FLVCR2, FMNL2, FNDC3B, GAS7, GGA1, GIMAP1, GIMAP1-GIMAP5, GIT2, GLI3, GLRB, GPN1, GPRC5C, GPX4, GRB2, GTF2I, HACD2, HCK, HDAC8, HES1, HK1, HMGN1, HPCAL1, HSPD1, HSPE1, IARS1, IFNGR1, IGFBP4, IKZF1, INKA2, INO80C, INSIG1, IRF2, IRS2, ITGB1, ITGB2, ITGB4, JAK1, JAK3, KAT8, KCNIP1, KCNK5, KCTD12, KCTD5, KIF17, KLF2, LAIR1, LARP1B, LARS2, LAX1, LCTL, LDLR, LGMN, LILRA2, LIMD1, LPCAT1, LRBA, LRCH1, LRRC25, LRRC8A, LSM14B, LTA4H, MAML3, MAPKAP1, MAPKAPK3, MAST4, MCM6, MCUB, MEF2A, METTL22, MICAL2, MIDN, MKNK1, MLC1, MLLT1, MMP28, MOB1A, MREG, MRPS9, MRTFA, MSRA, MTDH, MTMR12, MXD3, MYD88, MYO1F, NCF1, NCF2, NEDD9, NEK6, NFIC, NIBAN1, NOS2, NOS3, NOTCH2, NSF, P2RY6, P4HB, PACS2, PARG, PDAP1, PDCL, PDE4B, PDE4DIP, PDE8A, PDE8B, PDK1, PFKFB3, PHACTR1, PHF20, PICALM, PIK3AP1, PIK3R3, PIP5K1B, PLAU, PLCG1, PLSCR1, PNRC1, POC1A, POLR2J2, PPARD, PPP1R12C, PRDM1, PRKCA, PRKCB, PRSS12, PTK2, PTPN14, PWWP2B, RAB11FIP1, RAB20, RAB31, RAB35, RABGGTA, RAD51B, RAP1GDS1, RASA4, RASSF2, RECQL5, RFX2, RHOH, RIN3, RNASEH2B, RNF19B, RNF4, RNF44, RPS14, RPS19, RREB1, RUNX1, RXRA, S100Z, SAP30BP, SCML2, SEL1L, SFXN2, SH3BP2, SH3RF1, SLC15A4, SLC23A2, SLC25A19, SLC25A24, SLC35E2B, SLC38A1, SLC38A12, SLC44A2, SMAD7, SMURF1, SP2, SPC24, SRGAP2, ST3GAL2, ST3GAL3, ST3GAL5, STAT1, STN1, SUMF1, TBC1D2B, TBXAS1, TCEANC2, TCF7L2, TEC, TECPR1, TERF2, TGFBR2, THAP1, THTPA, TIMP2, TIPE1, TLE3, TMCC2, TMEM154, TMEM59, TNFSF9, TNRC6B, TPST2, TRAPPC9, TRIO, TRIOBP, TTC32, TUBGCP2, TULP4, TYW1, UBR4, UNC13D, UPK3BL1, UTP25, VAV1, VPS13D, VPS45, WIPI1, XBP1, XPO7, XRN1, ZC3H18, ZDHHC14, ZFAT, ZFHX2, ZHX2, ZMIZ1, ZNF385A, ZNF652, ZNF706, ZNRF2, ZNRF3, ZP3, ZSWIM6, ZYX

Column: mmc2.xlsx-siMM_enriched_geneLists-Unnamed_40
Caption: overlapping but distinct Gene Ontology (GO) terms and KEGG pathways (Figures S4D and S4F; **Table S2**)  Table S2. Occupancy Patterns Correlated with Genes that Are Up- or Downregulated
Genes (223): ABHD4, ACTG1, ACY3, ADAM12, ADD3, ADK, ADRB2, AFF3, AHRR, AKAP13, ALMS1, ANAPC7, ANGPT1, APBB1IP, ARAP1, ARAP2, ARHGEF6, ARPC3, ARSB, ATP2C1, ATXN7, BCL2, BIN1, BLM, BORCS5, BRD1, BTG1, C12orf42, C1orf174, C6orf52, CABLES1, CALHM6, CAP1, CASP2, CCND2, CD244, CD34, CD38, CD44, CD84, CDK6, CELF2, CEP192, CFAP20, CHCHD6, CHMP1B, CHST11, CLEC11A, CLEC4D, CMIP, CNNM2, CNST, COMT, CRYGS, CYB561, CYB5B, CYBRD1, DACH1, DEGS1, DOK2, EDEM1, ELF1, ENGASE, ENTPD1, EPN2, ERC1, FAF1, FAM107B, FAM78A, FBXO28, FBXO48, FBXW7, FECH, FGGY, FNBP1L, FOXD1, FOXJ2, G3BP1, GALNTL6, GNAQ, GOLIM4, GPR65, GRK5, HHEX, IARS2, IDE, IL18RAP, IL1RAP, IMPA2, IPCEF1, IQSEC3, IRS2, ITGA9, ITPRIP, JUP, KARS1, LAIR1, LCP2, LIMK2, LIMS1, LPIN2, LPP, MACF1, MAGEF1, MAN2C1, MAP3K8, MAP4K4, MAP7D3, MBOAT1, MCTP1, MED13L, MICAL2, MIS18BP1, MKI67, MLF2, MRPS33, MSRA, MTSS1, MXI1, MYO10, MYO5A, MYO9B, NAIF1, NCK1, NEDD9, NMT1, NR1D2, NRP1, NRXN2, NSUN7, NUP160, PAFAH2, PARP11, PDCD10, PDE4A, PIGC, PIK3AP1, PIK3CG, PLEKHM3, POLE, PPAN, PPAN-P2RY11, PPIB, PPIL2, PPP6R1, PRDM1, PRKAR1B, PRKCH, PRSS12, PTPN14, PTPN6, PTPRC, PTTG1IP, PYGL, RAB12, RAB18, RAB27B, RAB31, RBM8A, REL, RELL1, RERE, RFX8, RHBDF2, RIN3, RNF144A, RNF220, ROCK1, RREB1, SAMD8, SCCPDH, SETDB2, SFR1, SGMS1, SH3BP5, SH3KBP1, SLC1A5, SLC27A3, SLC35D4, SLC37A1, SLC45A3, SPECC1L, SPRED2, SPRYD7, SPTBN1, SSH2, ST3GAL1, STAP1, STK17B, STK24, STK32B, STT3B, SVOPL, SYS1, SYTL3, TANK, TBC1D2B, TBC1D7, TENT5A, TEX30, TGFBR2, TGFBRAP1, TGIF1, TLE3, TLK1, TMEM135, TNFRSF10D, TNFRSF21, TNFSF8, TNK2, TRAPPC9, TSPAN5, TWSG1, USP3, VAV3, ZBTB16, ZMYND8, ZNF280D, ZNF438, ZNF487, ZNF791, ZNF821, ZNG1B
